Source: Rummagene, which extracts columns of genes from supplementary tables. Genes are given as human symbols even where the study used another organism, and not in the table's order.

Genes (43): PDGFRB, FN1, COL4A1, EDN1, IL1A, TNF, IL6, ITGB3, MYC, IER3, PDGFB, MMP9, NFKB1, VWF, COL4A2, TGFB2, CRP, SERPINE1, FAS, CXCL8, PLAT, SAA1, IL1B, TGFBR1, LIF, TIMP1, CCL2, SELE, IL10, IFNG, VCAM1, GTF3A, TNFRSF12A, COL1A1, COL3A1, MMP8, BIRC3, LTBP1, TGFB3, INS, MMP13, CSF3, ICAM1
Column: PHY2-5-e13283.nxml--Symbol
Caption: either the kidney, heart or both compared to normal tissues are shown in Table **3**  Fold changes from normals (>5‐fold in at least one tissue type examined)TNFIL6LIFEDN1CCL2IL1BIL10IFNGCSF3PDGFBPDGFRBVCAM1CRPINSVWFPLATSERPINE1NFKB1IL1AIL8ICAM1SELESAA1IER3BIRC3FASTNFRSF12AMYCCOL1A1COL3A1COL4A1COL4A2FN1CNGFGTF3AITGB3MMP8MMP9MMP13TIMP1TGFB2TGFB3TGFBR1LTBP1

Genes (176): SMAD4, ROCK1, AGT, ADIPOQ, MAPK9, IL1A, FAS, LIF, HGF, BAX, CCR1, THBS1, CCR2, PPP3CA, MMP13, MYC, VEGFA, BAK1, NGF, TGFBR2, ITGB5, NOD1, IL18, BAD, RELA, S100A6, BCL2, SMAD2, RHOA, COL3A1, CSF2, CSF3, TNFRSF12A, EDN1, REN, MAPK8, TLR2, SMAD1, IL6ST, TGFB3, NPR1, BIRC3, CAPN2, STAT3, TNFRSF21, IKBKG, GDF7, CNN1, MMP8, SPTA1, IDE, TFF3, HAVCR1, BMP2, SELP, NPPB, ITGB3, CNTN1, NPPC, CASP3, ACTB, CYC1, CORIN, LCN2, FN1, IL13, PDGFRB, BMP4, AKT1, CFLAR, MMP3, FOXP3, NGFR, BMP7, SLC25A29, COL4A1, GTF3A, TNFRSF1A, CASP7, NPPA, SAA1, FGF23, DPP4, MAP3K5, IFNG, CXCL8, ITGA1, ITGAV, CASP9, VCAM1, BIRC2, GSTA3, CASP2, TNF, COL4A2, ATP1A2, CCR3, ANK1, VWF, DAXX, CCL2, TGFB2, IER3, NCAM1, MMP1, SMAD3, MAPK1, KLF6, FASLG, MMP2, SMAD6, SP1, AGTR1, ITGB1, CRP, BID, IKBKB, CASP8, HSPB1, SMAD7, SELE, C4A, MME, NR3C2, TGFBR1, EGF, ITGA2, TP53, PDGFB, MGP, XIAP, IL10, TGFBR3, CHUK, ANXA5, FBLN1, APAF1, ROCK2, PLAT, LTA, SERPINE1, CCL5, TIMP1, NPR3, NFKB1, IL6, SOD1, COL15A1, CAT, INS, IL7, S100A4, COL1A1, TGFB1, ICAM1, LOX, OGA, LTBP1, TIMP2, PARP1, IGF1, IL1B, FURIN, STAT1, TIMP3, STAT2, NPR2, ATP1A1, TNFSF10, MMP9, PDGFA, DIABLO, TNFRSF25, PLG, CLU, DCN
Column: PHY2-5-e13283-s001.docx-0-Symbol; PHY2-5-e13283-s001.docx-1-Unnamed_1
Caption: Table S1: Description of genes in RT2‐PCR array. Table S2: Gene expression levels in normals vs HF. Table S3: Fold changes of gene expressions from normals  Click here for additional data file

Genes (161): EDN1, CCR1, SP1, IL10, TIMP1, MMP13, TNFRSF12A, STAT2, CNTN1, BMP2, SELE, IL13, FASLG, TGFBR3, TNF, IKBKG, TGFB2, ICAM1, SMAD3, IL6ST, COL15A1, ANXA5, CNN1, MAP3K5, CASP2, CASP9, HSPB1, TGFBR1, CCL5, SMAD7, CAT, TNFRSF21, NCAM1, CCR2, TNFRSF1A, CASP3, ITGB1, BIRC3, VCAM1, MAPK9, SOD1, SELP, TLR2, LOX, NGF, TP53, CASP8, DAXX, GTF3A, SMAD2, PARP1, CXCL8, IGF1, LTA, DIABLO, IL1A, CRP, ITGA2, ATP1A2, CHUK, CCR3, BAK1, IER3, HAVCR1, CSF2, LCN2, PPP3CA, MAPK8, MMP2, TIMP2, LTBP1, IFNG, TGFB1, IL18, CAPN2, MMP1, COL1A1, ROCK2, FGF23, ITGB5, TFF3, SMAD1, BID, HGF, MYC, COL4A2, RELA, TIMP3, ATP1A1, MGP, S100A4, STAT1, BIRC2, NFKB1, FN1, PDGFRB, ITGA1, SMAD6, CASP7, SERPINE1, KLF6, GDF7, BMP7, VEGFA, PLG, ANK1, IL1B, NGFR, FOXP3, IKBKB, FBLN1, VWF, ITGAV, TGFB3, BAX, CCL2, XIAP, DCN, LIF, ROCK1, TGFBR2, AKT1, CSF3, TNFRSF25, FAS, ADIPOQ, OGA, ACTB, IL7, COL3A1, PDGFB, APAF1, PDGFA, MMP9, CLU, SMAD4, SPTA1, PLAT, MAPK1, INS, IL6, EGF, MMP3, CFLAR, C4A, THBS1, BAD, RHOA, TNFSF10, COL4A1, SAA1, ITGB3, NOD1, S100A6, GSTA3, MMP8, BMP4, SLC25A29, STAT3, BCL2, CYC1
Column: PHY2-5-e13283-s001.docx-2-Symbol
Caption: Table S1: Description of genes in RT2‐PCR array. Table S2: Gene expression levels in normals vs HF. Table S3: Fold changes of gene expressions from normals  Click here for additional data file

Paper: PMC5430128
